Paper: PMC9898911 (part 11 of 12)
Gene lists read by software from the paper's tables and supplementary files (Rummagene). Names were converted to human gene symbols, whatever the organism studied; row order is not kept.

Column: 12915_2023_1516_MOESM9_ESM.xlsx-Frozen-Gene_name
Genes (2391): A1BG, AARS1, AARS2, AASDHPPT, ABCA12, ABCB10, ABCB6, ABCB7, ABCC1, ABCC11, ABCD3, ABCE1, ABCF1, ABCF2, ABHD11, ABHD14A, ABHD14B, ABHD16A, ABHD5, ABI1, ABR, ACAA1, ACACA, ACAD11, ACAD8, ACAD9, ACADL, ACADM, ACADS, ACADSB, ACADVL, ACAN, ACAT1, ACAT2, ACBD3, ACE, ACLY, ACO1, ACO2, ACOT6, ACOT7, ACOT9, ACOX1, ACP2, ACP3, ACSF2, ACSL1, ACSL3, ACSL4, ACSL5, ACSS1, ACSS2, ACTBL2, ACTG1, ACTN1, ACTN4, ACTR10, ACTR1A, ACTR1B, ACTR2, ACTR3, ADA, ADAM10, ADAR, ADD1, ADD3, ADGRG1, ADH4, ADI1, ADK, ADPGK, ADPRS, ADRM1, ADSS2, AEBP1, AFDN, AFG3L2, AFP, AGA, AGL, AGO1, AGO2, AGPAT4, AGPS, AGR2, AGRN, AHCY, AHNAK, AHSA1, AIFM1, AIMP1, AIMP2, AK1, AK2, AKR1B1, AKR7L, ALAD, ALB, ALCAM, ALDH16A1, ALDH18A1, ALDH1A1, ALDH1A3, ALDH1L1, ALDH1L2, ALDH3A2, ALDH3B1, ALDH4A1, ALDH6A1, ALDH7A1, ALDH9A1, ALDOA, ALDOC, ALOX15B, ALPL, AMDHD1, AMDHD2, AMPD2, AMPD3, ANGPTL2, ANK1, ANK2, ANKFY1, ANKRD22, ANP32A, ANXA1, ANXA11, ANXA2, ANXA3, ANXA4, ANXA5, ANXA6, ANXA7, ANXA8L1, ANXA9, AOC3, AP1B1, AP1M1, AP1M2, AP1S1, AP2A1, AP2A2, AP2B1, AP2M1, AP3B1, AP3M1, APBB1, APEH, APEX1, API5, APLP2, APMAP, APOA1, APOBR, APOE, APOO, APP, APPL1, APRT, AQR, ARAF, ARCN1, ARF4, ARF6, ARFGAP1, ARFGAP2, ARFGAP3, ARFGEF1, ARFIP1, ARFIP2, ARG1, ARG2, ARHGAP1, ARHGAP18, ARHGDIA, ARHGEF2, ARL1, ARL6IP5, ARL8B, ARMCX3, ARMH3, ARPC1A, ARPC1B, ARPC2, ARPC3, ARPC4, ARRB1, ARSA, ARVCF, ASAH1, ASCC3, ASNS, ASPH, ASPRV1, ATAD3A, ATG4B, ATIC, ATL3, ATP13A1, ATP1A1, ATP1B1, ATP2A2, ATP2B1, ATP2B4, ATP2C1, ATP5F1A, ATP5F1B, ATP5F1C, ATP5F1D, ATP5IF1, ATP5MG, ATP5PB, ATP6AP1, ATP6AP2, ATP6V0A1, ATP6V0D1, ATP6V1A, ATP6V1B2, ATP6V1C1, ATP6V1D, ATP6V1E1, ATP6V1H, ATXN10, ATXN2L, AUH, AUP1, B3GAT3, B3GNT3, B4GALT5, B4GALT7, B4GAT1, BAG3, BAG6, BAIAP2, BAK1, BAX, BCAM, BCAR1, BCAT1, BCAT2, BCKDHB, BCKDK, BCL2L13, BCS1L, BDH1, BGN, BICD2, BID, BIRC6, BLMH, BLVRA, BLVRB, BMP1, BMP2K, BMPER, BOLA2B, BPI, BPNT1, BRK1, BSG, BST1, BTD, BUB3, BZW1, BZW2, C1QBP, C1R, C2, C3, C5orf34, C8B, CA2, CA9, CAB39, CAD, CALD1, CALR, CAMK2D, CAMLG, CAND1, CANT1, CANX, CAP1, CAPG, CAPN1, CAPN2, CAPN5, CAPN6, CAPNS1, CAPS, CAPZA1, CAPZA2, CAPZB, CARHSP1, CARMIL1, CARS1, CASK, CASP14, CASP6, CAST, CASTOR1, CAT, CAV1, CAVIN1, CAVIN3, CBFB, CBR3, CBS, CC2D1A, CC2D1B, CCAR1, CCAR2, CCDC124, CCDC22, CCDC47, CCDC90B, CCT2, CCT3, CCT4, CCT5, CCT6A, CCT8, CD109, CD151, CD302, CD44, CD79A, CD81, CD82, CD9, CDA, CDC23, CDC37, CDC42, CDC50A, CDC73, CDCP1, CDH1, CDH13, CDH3, CDIPT, CDK1, CDK4, CDK6, CDKN2AIP, CEACAM1, CELF1, CEP192, CEP250, CERT1, CES5A, CFB, CFL1, CGN, CHCHD3, CHID1, CHKB, CHL1, CHORDC1, CHP1, CIAO2B, CILP2, CKAP4, CKAP5, CKB, CKMT1A, CLDN3, CLIC1, CLIC4, CLINT1, CLPB, CLPX, CLSTN1, CLTA, CLTC, CLU, CLUH, CNBP, CNDP2, CNN1, CNN3, CNOT1, CNOT12, CNOT9, CNP, CNPY2, CNPY4, COASY, COBLL1, COG1, COG7, COL12A1, COL14A1, COL15A1, COL1A1, COL1A2, COL3A1, COL4A1, COL5A2, COL6A1, COL6A3, COL6A5, COLGALT1, COMMD2, COMMD4, COMMD9, COMT, COMTD1, COPA, COPB1, COPB2, COPE, COPG1, COPG2, COPS2, COPS3, COPS4, COPS7A, COPS8, COQ6, CORO1A, CORO1B, CORO1C, CORO7, COX4I1, COX5A, COX5B, COXFA4L2, CP, CPA4, CPD, CPNE2, CPNE3, CPOX, CPSF1, CPSF2, CPSF3, CPSF6, CPT1A, CPT2, CRABP2, CRIP2, CRK, CRKL, CROT, CRTAP, CRYAB, CRYBG1, CRYL1, CS, CSDE1, CSE1L, CSNK1A1, CSNK1G1, CSNK2A1, CSNK2A2, CSNK2B, CSPG4, CST6, CSTB, CSTF1, CSTF2, CTBP1, CTBP2, CTH, CTNNA1, CTNNA2, CTNNB1, CTNNBL1, CTNND1, CTPS1, CTPS2, CTSA, CTSB, CTSC, CTSD, CTSH, CTSL, CTSZ, CTTN, CUL1, CUL2, CUL3, CUL4A, CUTA, CWC15, CWC27, CYB5R1, CYB5R3, CYBC1, CYBRD1, CYC1, CYP1B1, CYP27A1, CYP2J2, CYP2R1, CYP4F22, CYP51A1, CYRIB, DAD1, DAG1, DARS1, DAZAP1, DBN1, DBNL, DCAF1, DCAF8, DCPS, DCTN1, DCTN2, DCTN3, DCTN4, DCTPP1, DCXR, DDAH1, DDAH2, DDB1, DDOST, DDT, DDX1, DDX17, DDX19A, DDX21, DDX23, DDX27, DDX39A, DDX39B, DDX3X, DDX46, DDX47, DDX5, DDX50, DDX6, DECR1, DECR2, DEGS2, DERL1, DES, DGAT1, DHCR7, DHODH, DHRS1, DHRS13, DHRS2, DHRS7, DHX15, DHX30, DHX36, DHX58, DHX9, DIAPH1, DIP2B, DIS3, DKC1, DLAT, DLD, DLG1, DLST, DMBT1, DMD, DNAJB1, DNAJB11, DNAJB2, DNAJC10, DNAJC11, DNAJC13, DNAJC6, DNAJC7, DNASE1L1, DNM1L, DNM2, DNMT1, DNPEP, DOCK1, DOCK5, DOCK9, DOHH, DPM1, DPP3, DPP4, DPP7, DPY19L3, DPYD, DPYSL2, DPYSL3, DRG2, DSC1, DSG1, DSG2, DSP, DSTN, DTNA, DUT, DYNC1H1, DYNC1I2, DYNLT3, DYRK1B, DYRK3, ECH1, ECHDC1, ECHDC2, ECHS1, ECI1, ECM1, EDC4, EDIL3, EEA1, EEF1B2, EEF1D, EEF1E1, EEF1G, EEF2, EEF2K, EEFSEC, EFCAB8, EFEMP1, EFEMP2, EFL1, EFTUD2, EGFR, EHD1, EHD2, EHD4, EHHADH, EHMT2, EIF2B2, EIF2B4, EIF2S1, EIF2S2, EIF2S3, EIF3A, EIF3B, EIF3D, EIF3E, EIF3F, EIF3G, EIF3I, EIF3K, EIF3L, EIF3M, EIF4A1, EIF4A2, EIF4A3, EIF4B, EIF4EBP3, EIF4G1, EIF4G2, EIF4G3, EIF4H, EIF5A, EIF6, ELAC2, ELAVL1, ELL, ELMO2, ELMO3, ELOB, ELOVL1, ELP3, EMC1, EMC2, EMC6, EMD, EMILIN1, EML2, EML3, EML4, ENAH, ENDOD1, ENDOU, ENO1, ENO2, ENPP1, ENTPD3, EOGT, EPB41L2, EPCAM, EPHA1, EPHA2, EPHB3, EPHX1, EPHX3, EPM2AIP1, EPPK1, EPRS1, EPS8, EPS8L1, EPS8L2, EPX, ERAP1, ERC1, ERGIC1, ERGIC3, ERH, ERLEC1, ERLIN2, ERMP1, ERO1A, ERP29, ERP44, ESD, ESRP1, ESYT1, ESYT2, ETF1, ETFA, ETFB, ETFDH, ETHE1, EVPL, EWSR1, EXOC1, EXOC2, EXOC3, EXOC4, EXOC5, EXOC6B, EXOC7, EXOSC2, EXOSC3, EXOSC6, EZR, F11, F13A1, F2, FA2H, FAAH, FABP3, FABP4, FAF2, FAH, FAM110A, FAM114A1, FAM120A, FAM162A, FAM234A, FAM91A1, FARSA, FARSB, FASN, FASTKD4, FAT1, FAT2, FBLIM1, FBLL1, FBLN1, FBLN5, FBN1, FBP1, FBXL8, FBXO2, FBXO3, FBXO7, FCSK, FDFT1, FDPS, FDX1, FDXR, FECH, FERMT1, FERMT2, FERMT3, FETUB, FGB, FGG, FGL2, FH, FHOD1, FIS1, FKBP10, FKBP15, FKBP1A, FKBP4, FLII, FLNA, FLNB, FLNC, FLOT1, FMR1, FN1, FN3KRP, FOCAD, FOLH1, FOLR1, FRMD8, FRRS1, FSCN1, FTH1, FUBP1, FUBP3, FUCA1, FXR1, FZD7, G3BP1, G6PD, GAA, GABPA, GAK, GAL3ST2, GALE, GALK1, GALK2, GALNS, GALNT2, GALNT6, GALT, GAN, GANAB, GAPVD1, GARIN1B, GARS1, GAS6, GATAD2B, GATD3, GBA1, GBA2, GBE1, GBF1, GC, GCAT, GCLC, GCN1, GDA, GDI1, GDI2, GDPD3, GEMIN5, GET3, GFM1, GFPT1, GFUS, GGACT, GGCX, GGH, GGT5, GGT6, GHITM, GIPC1, GIT1, GK, GLB1, GLB1L, GLG1, GLO1, GLRX3, GLUD1, GLUL, GMDS, GMFB, GMPPA, GMPPB, GMPS, GNA11, GNA13, GNAI2, GNAI3, GNAQ, GNAS, GNB1, GNE, GNG12, GNL1, GNS, GOLGA2, GOLGA3, GOLGA4, GOLGB1, GOLPH3L, GOLT1B, GON7, GORASP1, GORASP2, GOT1, GOT2, GPAA1, GPC6, GPD1L, GPD2, GPHN, GPI, GPLD1, GPNMB, GPRC5C, GPRC5D, GPS1, GPX1, GPX2, GRB2, GRB7, GRHPR, GRIPAP1, GRN, GRWD1, GSDMA, GSDME, GSK3A, GSK3B, GSN, GSPT1, GSR, GSS, GSTK1, GSTO1, GSTP1, GTF2I, GTPBP4, GUK1, GUSB, GYS1, H2AC18, H6PD, HACD3, HACE1, HACL2, HADH, HADHA, HADHB, HAPLN1, HAPLN3, HARS1, HAT1, HDAC6, HDDC3, HDGF, HDHD3, HDLBP, HEBP2, HECTD3, HELZ2, HEXA, HEXB, HGS, HGSNAT, HIBCH, HID1, HIP1, HIP1R, HK1, HK2, HLA-DQB2, HM13, HMCN1, HMCN2, HMGB1, HMGCL, HMGCS1, HMOX1, HMOX2, HNRNPA2B1, HNRNPA3, HNRNPAB, HNRNPC, HNRNPD, HNRNPDL, HNRNPF, HNRNPH1, HNRNPH2, HNRNPH3, HNRNPK, HNRNPL, HNRNPM, HNRNPR, HNRNPU, HNRNPUL1, HNRNPUL2, HOOK3, HP1BP3, HPCAL1, HPRT1, HS1BP3, HSD11B1, HSD17B10, HSD17B12, HSD17B4, HSDL1, HSDL2, HSP90AA1, HSP90AB1, HSP90B1, HSPA1L, HSPA4, HSPA4L, HSPA5, HSPA8, HSPA9, HSPB1, HSPB6, HSPBP1, HSPD1, HSPE1, HSPG2, HSPH1, HTATIP2, HTRA1, HUWE1, HYI, HYOU1, IARS1, IARS2, ICAM1, IDE, IDH1, IDH2, IDH3A, IDH3B, IDH3G, IFI44L, IGBP1, IGF2R, IGFBP2, IGFBP4, IGFBP5, IGFBP7, IGSF3, IGSF8, ILF2, ILF3, ILK, ILKAP, IMMT, IMPA1, IMPDH2, INPP4A, INPP5K, INTS10, INTS2, IPO4, IPO5, IPO7, IQGAP1, IQGAP2, IRAK4, IREB2, IRF3, ISG15, ITGA1, ITGA2, ITGA3, ITGA5, ITGA6, ITGAM, ITGAV, ITGB1, ITGB4, ITIH1, ITM2B, ITPR1, ITPR3, IVD, IVL, IVNS1ABP, JAK2, JMJD7, JUP, KARS1, KCNAB2, KCTD12, KDM1A, KDSR, KHDRBS1, KHSRP, KIAA1217, KIAA2013, KIF13B, KIF5B, KIFC1, KLK10, KLK5, KLK9, KNG1, KPNA3, KPNA4, KPNB1, KRAS, KRT1, KRT10, KRT14, KRT18, KRT75, KRT80, KRT86, KTN1, L2HGDH, LACTB2, LAD1, LAMA1, LAMA3, LAMA4, LAMB1, LAMB2, LAMB3, LAMC1, LAMC2, LAMP1, LAMP2, LANCL1, LAP3, LARP1, LARS1, LAS1L, LASP1, LBP, LCP1, LDAH, LDHA, LDHB, LDHD, LDLR, LEMD2, LETM1, LGALS1, LGALS3, LGALS8, LGALS9, LGALSL, LGMN, LHPP, LIG3, LIMA1, LIMD1, LIN7C, LIPA, LIPG, LLGL1, LLGL2, LMAN1, LMAN2, LMNA, LMNB1, LMNB2, LMO7, LNPEP, LONP1, LONP2, LOXL2, LOXL3, LPCAT2, LPL, LPP, LRBA, LRG1, LRP1, LRP2, LRPAP1, LRPPRC, LRRC40, LRRC47, LRRC59, LRRC8A, LRRFIP1, LSG1, LSM1, LSM3, LSM8, LSR, LSS, LTA4H, LTBP2, LTF, LUC7L3, LYPD3, M6PR, MACF1, MACROD1, MACROH2A1, MAGT1, MAMDC2, MAN2A1, MAN2B1, MAN2C1, MANBA, MAOA, MAOB, MAP1B, MAP1S, MAP2K3, MAP3K20, MAP4, MAP4K4, MAPK1, MAPK14, MAPKAPK3, MAPKAPK5, MARCKS, MAT2A, MAT2B, MATN4, MATR3, MAVS, MBLAC2, MBOAT7, MCAT, MCCC1, MCCC2, MCM2, MCM3, MCM4, MCM5, MCM6, MCM7, MCU, MDH1, MDH2, ME1, ME2, MECR, MELTF, MEMO1, MET, METAP2, METTL26, MFGE8, MFN2, MFSD6, MGAM2, MGAT1, MGP, MGST1, MGST3, MIA2, MICAL1, MIEN1, MLEC, MLST8, MME, MMP2, MMP8, MMP9, MMRN2, MMS19, MNDA, MOGS, MON2, MOV10, MPI, MPO, MPRIP, MPST, MRC2, MRI1, MROH1, MRPL23, MRPL39, MRPL4, MRPL53, MRPS26, MRPS27, MRPS34, MRPS9, MSH2, MSMO1, MSN, MSRA, MT-CO2, MTA2, MTAP, MTARC2, MTCH1, MTCH2, MTDH, MTHFD1, MTHFD1L, MTMR6, MTMR9, MTOR, MTX1, MUC5B, MVD, MVP, MYBBP1A, MYEF2, MYG1, MYH10, MYH11, MYH14, MYH7, MYH9, MYL6, MYL9, MYLK, MYO18A, MYO19, MYO1B, MYO1C, MYO1D, MYO5A, MYO5B, MYO6, MYOF, NAA10, NAA15, NAA25, NAE1, NAGA, NAGK, NAGLU, NAGPA, NAMPT, NANS, NAP1L1, NAP1L4, NAPA, NAPRT, NARS1, NASP, NAT10, NBAS, NBEAL2, NCAPD2, NCAPG, NCAPH, NCBP1, NCCRP1, NCK1, NCKAP1, NCKIPSD, NCLN, NCOA5, NCSTN, NDOR1, NDRG1, NDRG2, NDUFA10, NDUFA12, NDUFA13, NDUFA2, NDUFA9, NDUFB10, NDUFB4, NDUFB7, NDUFB8, NDUFC2, NDUFS1, NDUFS2, NDUFS3, NDUFS8, NDUFV1, NDUFV2, NECTIN1, NECTIN2, NECTIN4, NEDD4, NEK9, NELFB, NES, NFIB, NFKB1, NFKB2, NFS1, NHERF1, NHERF2, NIBAN1, NIBAN2, NID1, NID2, NIPSNAP1, NIPSNAP2, NIT1, NIT2, NLRX1, NMD3, NME1, NME2, NMRAL1, NMT1, NNT, NOB1, NOL6, NONO, NOP2, NOP56, NOP58, NPC1, NPC2, NPEPL1, NPEPPS, NPM1, NPNT, NQO1, NRDC, NRM, NRP1, NRP2, NSDHL, NSF, NSFL1C, NSUN2, NT5C2, NT5DC2, NUB1, NUCB1, NUCB2, NUCLEOLIN, NUDC, NUDCD1, NUDT21, NUDT3, NUMA1, NUP107, NUP155, NUP160, NUP188, NUP205, NUP43, NUP54, NUP93, NUP98, NXN, OAS1, OAS2, OAS3, OAT, OCIAD1, OGA, OGDH, OGFR, OGT, OPA1, OPTN, OS9, OSBPL3, OSBPL5, OSBPL8, OSGEP, OSTF1, OSTM1, OTUB1, OVCA2, OXCT1, OXSR1, P2RX7, P3H1, P3H3, P4HA1, P4HA2, P4HB, PA2G4, PAAF1, PABPC1, PABPN1, PACSIN2, PACSIN3, PADI1, PADI2, PAFAH1B1, PAFAH1B2, PAFAH1B3, PAICS, PAK2, PAK4, PALLD, PALM2AKAP2, PALS2, PAPSS1, PARK7, PARP1, PARP12, PARP14, PARP3, PARP6, PARVA, PAXX, PBDC1, PBXIP1, PC, PCBD1, PCCA, PCCB, PCDH12, PCK2, PCMT1, PCNA, PCYOX1, PCYOX1L, PCYT1A, PDCD10, PDCD4, PDCD6, PDCD6IP, PDF, PDGFRB, PDHA1, PDHB, PDIA3, PDIA4, PDIA5, PDIA6, PDK3, PDLIM1, PDLIM4, PDLIM5, PDP1, PDS5A, PDXDC1, PDXK, PEA15, PEBP1, PECAM1, PELP1, PEPD, PERP, PES1, PEX11B, PEX5, PFAS, PFKL, PFKM, PFKP, PGAM5, PGD, PGGHG, PGK1, PGLS, PGM1, PGM2, PGM3, PGRMC1, PGRMC2, PHB1, PHB2, PHF5A, PHLPP2, PHPT1, PI4K2A, PI4KA, PIGK, PIGR, PIGS, PIN1, PIP, PIP4K2C, PIR, PITHD1, PITPNA, PITRM1, PKN1, PKP2, PKP3, PLA2G3, PLA2G4A, PLA2G4E, PLAA, PLAT, PLBD2, PLCB3, PLCD1, PLD2, PLD3, PLEC, PLEKHA6, PLG, PLIN2, PLIN3, PLIN4, PLOD1, PLOD2, PLOD3, PLRG1, PLS3, PLSCR1, PLSCR3, PLXNB2, PM20D1, PML, PMM2, PMPCA, PMPCB, PMVK, PNKP, PNMT, PNN, PNP, PNPO, PODN, POFUT2, POGLUT1, POGLUT3, POLDIP2, POLDIP3, POLR1B, POLR2A, POLR2B, POLR2H, POR, PORCN, POSTN, PPA1, PPAT, PPFIA1, PPFIBP1, PPFIBP2, PPIA, PPL, PPM1A, PPM1F, PPOX, PPP1CB, PPP1CC, PPP1R12A, PPP1R13L, PPP1R1B, PPP2R1A, PPP2R2A, PPP2R5D, PPP2R5E, PPP3CB, PPP4R1, PPP5C, PPP6R3, PPT1, PRCP, PRDX1, PRDX2, PRDX3, PRDX4, PRDX5, PRDX6, PREB, PREP, PRICKLE2, PRKAA1, PRKAR1A, PRKAR2A, PRKCD, PRKCI, PRKCSH, PRMT1, PRMT5, PRMT7, PRNP, PROCR, PROM2, PROS1, PRPF19, PRPF31, PRPF6, PRPF8, PRPS1, PRPSAP1, PRRC1, PRSS22, PRXL2A, PSAP, PSAT1, PSMA1, PSMA2, PSMA3, PSMA5, PSMA6, PSMA7, PSMB1, PSMB10, PSMB2, PSMB3, PSMB4, PSMB5, PSMB6, PSMB9, PSMC1, PSMC2, PSMC3, PSMC4, PSMC5, PSMD1, PSMD11, PSMD12, PSMD13, PSMD14, PSMD2, PSMD3, PSMD4, PSMD5, PSMD7, PSMD8, PSMD9, PSME1, PSME2, PSME3, PSME4, PSMG1, PSPC1, PSPH, PTBP1, PTGES2, PTGFRN, PTGIS, PTGR1, PTGR3, PTK7, PTMA, PTPA, PTPN1, PTPN11, PTPN12, PTPN23, PTPRF, PTPRK, PTPRZ1, PUF60, PUM3, PVR, PXDN, PYCR1, PYCR3, PYGB, PYGL, PYROXD2, QARS1, QKI, QSOX1, QSOX2, RAB10, RAB11FIP1, RAB14, RAB18, RAB21, RAB27A, RAB2A, RAB34, RAB35, RAB3GAP1, RAB3GAP2, RAB3IL1, RAB43, RAB4A, RAB4B, RAB5A, RAB5B, RAB5C, RAB6A, RAB7A, RAB8A, RAB8B, RABAC1, RABEPK, RABGGTA, RABIF, RABL6, RAC1, RACK1, RAD21, RAD23A, RAD23B, RAD50, RALB, RALY, RAN, RANBP1, RANBP2, RAP1B, RAP1GDS1, RARS1, RASA1, RAVER1, RBBP4, RBM10, RBM12, RBM14, RBM15, RBM25, RBM3, RBM39, RBM47, RBM8A, RBMX, RBP4, RCC1, RCC2, RCN1, RCN3, RDH12, REL, RELA, RELCH, RELL1, RETSAT, RFC4, RFTN1, RHOA, RHPN2, RIDA, RIGI, RILPL1, RIN1, RING1, RIOX1, RIOX2, RIPK3, RNASE4, RNASEL, RNF170, RNF213, RNH1, RNPEP, RO60, ROCK2, RPAP1, RPE, RPL10A, RPL12, RPL13, RPL13A, RPL14, RPL15, RPL18, RPL18A, RPL19, RPL21, RPL22, RPL23, RPL24, RPL27, RPL27A, RPL3, RPL30, RPL35, RPL5, RPL6, RPL7, RPL7A, RPL8, RPL9, RPLP0, RPLP2, RPN1, RPN2, RPRD1B, RPS10, RPS11, RPS12, RPS13, RPS14, RPS15A, RPS18, RPS2, RPS20, RPS21, RPS24, RPS26, RPS28, RPS3, RPS3A, RPS4X, RPS5, RPS6, RPS7, RPS8, RPSA, RRAS, RRAS2, RRBP1, RRM1, RRP12, RRP9, RRS1, RSL1D1, RTCA, RTCB, RTKN, RTN4, RTRAF, RUFY1, RUSF1, RUVBL1, RUVBL2, RWDD4, S100A11, S100A12, S100A14, S100A16, S100A2, S100A8, S100A9, SACK1H, SACM1L, SAFB2, SAMD9L, SAMHD1, SAMM50, SARDH, SARS1, SART3, SBF1, SBNO2, SCAMP2, SCAMP3, SCARB2, SCCPDH, SCEL, SCLY, SCPEP1, SCRIB, SCRN2, SDHA, SDHB, SDR9C7, SEC11A, SEC11C, SEC13, SEC14L4, SEC22B, SEC23A, SEC23B, SEC23IP, SEC24A, SEC24B, SEC24C, SEC24D, SEC31A, SEC61A1, SEC61B, SEC62, SEL1L, SELENBP1, SELENOT, SEMA3C, SEPHS1, SEPTIN10, SEPTIN11, SEPTIN2, SEPTIN7, SEPTIN8, SEPTIN9, SERBP1, SERPINB1, SERPINB10, SERPINB5, SERPINB8, SERPINB9, SERPINC1, SERPIND1, SERPINE2, SERPING1, SERPINH1, SET, SETD3, SF1, SF3A1, SF3A3, SF3B1, SF3B2, SF3B3, SFN, SFPQ, SFXN1, SFXN3, SGSH, SGTA, SH3BGRL3, SH3BP1, SH3GLB1, SH3GLB2, SHMT1, SHMT2, SHTN1, SIGMAR1, SIL1, SIRT5, SKIC2, SKP1, SLC12A2, SLC12A9, SLC1A5, SLC25A1, SLC25A10, SLC25A11, SLC25A12, SLC25A13, SLC25A20, SLC25A24, SLC25A3, SLC25A4, SLC25A5, SLC27A3, SLC27A4, SLC29A1, SLC2A1, SLC2A4, SLC30A7, SLC3A2, SLC44A1, SLC45A2, SLC4A1, SLC4A1AP, SLC5A6, SLC75A1, SLK, SLPI, SLTM, SMARCA2, SMARCA4, SMARCA5, SMARCC2, SMARCD2, SMARCE1, SMC1A, SMC2, SMC3, SMPD1, SMPD2, SMPDL3A, SMTN, SMU1, SMUG1, SNAP23, SNAPIN, SND1, SNRNP200, SNRNP40, SNRNP70, SNRPA1, SNRPD1, SNRPD2, SNRPD3, SNRPG, SNTB1, SNTB2, SNU13, SNX1, SNX18, SNX2, SNX27, SNX3, SNX4, SNX6, SNX7, SOAT1, SOD1, SOD2, SOD3, SORBS1, SORBS2, SORBS3, SORT1, SPAG9, SPARC, SPCS2, SPINK5, SPINT1, SPNS1, SPON1, SPR, SPTAN1, SPTB, SPTBN1, SPTBN2, SPTLC1, SPTLC2, SQOR, SQSTM1, SRBD1, SRC, SREK1, SRGAP2, SRI, SRP68, SRPRA, SRPRB, SRPX, SRRM2, SRRT, SRSF1, SRSF10, SRSF2, SRSF3, SRSF7, SRSF9, SSB, SSH3, SSR4, SSRP1, SSU72, ST13, ST14, ST3GAL1, ST6GAL1, STAG1, STARD10, STAT1, STAT2, STAT3, STAT5A, STAT6, STAU1, STC1, STEAP2, STIM1, STIP1, STOM, STOML2, STRAP, STRN, STRN3, STT3A, STT3B, STUB1, STX10, STX16, STX7, STXBP2, STXBP3, SUB1, SUCLA2, SUCLG2, SUGT1, SULT1A1, SULT2B1, SUMO1, SUN1, SUN2, SUOX, SUPT16H, SUPT5H, SURF4, SUSD2, SWAP70, SYNCRIP, SYNE2, SYNJ2BP, SYNM, SYNPO, SYNPO2, SYTL1, SYVN1, TAB1, TAGLN, TAGLN2, TAP1, TAPBP, TARDBP, TARS1, TARS2, TAX1BP3, TBC1D4, TBC1D5, TBC1D9B, TBCA, TBCD, TBCE, TBL2, TBX19, TCAF2, TCEA1, TCERG1, TCF25, TCIRG1, TCP1, TECR, TEP1, TEX10, TF, TFCP2, TFPI2, TFPT, TFRC, TGFB1I1, TGFBI, TGFBR3, TGM2, THADA, THBS1, THOC6, THOP1, THRAP3, THUMPD1, THY1, TICRR, TIMM10B, TIMM44, TIMM8A, TIMM8B, TIMMDC1, TIMP1, TIMP3, TINAGL1, TJP1, TJP2, TJP3, TKFC, TKT, TLN1, TLN2, TM9SF1, TM9SF2, TM9SF3, TM9SF4, TMED2, TMED4, TMED5, TMED7, TMED9, TMEM106B, TMEM132B, TMEM160, TMEM256, TMEM33, TMEM43, TMEM87A, TMEM91, TMLHE, TMOD2, TMPO, TMPRSS11E, TMT1A, TMX1, TNC, TNFAIP2, TNPO1, TNPO3, TNRC6B, TNS1, TNXB, TOM1, TOMM22, TOMM70, TOP1, TOP2B, TOR1AIP1, TPBG, TPD52L2, TPI1, TPM1, TPM3, TPM4, TPMT, TPP1, TPP2, TPR, TPT1, TRA2A, TRA2B, TRADD, TRAP1, TRAPPC11, TRAPPC3, TRAPPC4, TREX2, TRIM29, TRIOBP, TRIP10, TRIP12, TRRAP, TSLIG3B, TSN, TST, TSTD1, TTC38, TTLL12, TUBA4A, TUBB, TUBB4A, TUBB4B, TUBB6, TUBGCP3, TUFM, TWF1, TWF2, TXNDC5, TXNL1, TXNRD1, TYMS, U2AF1, U2AF2, U2SURP, UBA1, UBA2, UBA3, UBA6, UBA7, UBE2K, UBE2L6, UBE2M, UBE2O, UBE2S, UBE2V1, UBE2Z, UBE3C, UBE4A, UBE4B, UBL4A, UBQLN1, UBR4, UBR5, UBXN1, UBXN4, UCHL3, UCHL5, UFD1, UFL1, UGDH, UGGT1, UGP2, UHRF1, UMPS, UNC119B, UNC45A, UPF1, UPF2, UPP1, UQCR10, UQCRB, UQCRC1, UQCRC2, UQCRFS1, UQCRH, UQCRQ, UROD, USO1, USP10, USP14, USP24, USP39, USP4, USP47, USP5, USP9X, UTRN, VAMP3, VAMP8, VARS1, VASN, VASP, VAT1, VCAN, VCL, VCP, VDAC1, VDAC2, VIL1, VIM, VPS11, VPS13C, VPS18, VPS26A, VPS26B, VPS26C, VPS28, VPS29, VPS33A, VPS35, VPS45, VPS4B, VPS51, VWA1, VWA2, VWA8, VWF, WARS1, WASF2, WASHC4, WASHC5, WASL, WDFY1, WDR1, WDR11, WDR18, WDR26, WDR43, WDR45, WDR6, WFS1, WLS, WNT5A, XAB2, XPNPEP1, XPO1, XPO4, XPO7, XRCC5, XRCC6, XRN2, YARS1, YARS2, YBX1, YBX3, YES1, YWHAB, YWHAE, YWHAG, YWHAH, YWHAQ, YWHAZ, ZC3HAV1, ZDHHC2, ZFPL1, ZNF185, ZNF326, ZNF428, ZPR1, ZW10, ZYX
